Gene lists read by software from the paper's tables and supplementary files (Rummagene). Names were converted to human gene symbols, whatever the organism studied; row order is not kept.

Genes (1110): GPHN, SEPHS2, CCDC90B, SPRYD3, RNF40, COPS7A, CTNNB1, COQ7, MTG1, HEATR3, DDI2, ADAR, ABCC5, SURF1, ANXA3, JUP, TIMM10, TFG, MLYCD, MAF1, ACY1, SSU72, POFUT2, SLC39A8, C5orf15, CFAP298, TARS1, MKLN1, ANG, FAH, GNB2, TSNAX, MAGED2, GTF2F1, ACOX3, PPP4R1, ACAD11, HNRNPUL1, RAB28, PINX1, SSR1, SEC14L4, CLNS1A, ENPP3, FLNB, CMTM6, PSMG1, SMPDL3A, BST2, SLC25A15, PLPBP, USP16, DELE1, AMZ2, TRAF6, AASS, FURIN, PRPF8, LRRC2, AMACR, SLC12A7, SFXN1, B4GALT1, ADAM9, STK24, PPIL4, USP19, SULT2A1, OSTF1, SHMT2, MIER1, ABI1, BPHL, LZTR1, ITCH, BBS2, KLHDC4, STUB1, BPNT1, SH2D4A, HIP1R, MDM2, NDUFV1, OSBP, ANXA5, MRPL50, NRP1, UFL1, CP, TRIP10, PEX19, WDR74, HBP1, ANXA4, SQSTM1, PHTF1, TTYH2, AGPAT2, EPHX1, EXOC3, GPS1, FBH1, NXF1, WDR45B, PMPCB, CIB2, GHITM, NUDT22, GRIPAP1, MGST1, CYP3A4, RPA2, DNAJC11, ROCK1, MST1, HSCB, VPS51, ASPG, F7, LTV1, GPLD1, SLC15A3, HSD17B4, ATPAF2, PSMD3, PGM3, SCAMP2, MAP1LC3B, PPP6R1, GATD3, PAFAH1B3, NDUFS7, ELOA, TMEM192, NFX1, SELENOO, CEBPZ, PYROXD1, FAXDC2, UBR5, ERO1A, IQGAP2, LRRK1, WARS1, PBXIP1, TNFSF13, ABCA6, DCTN4, FKBP15, ATP2C1, NCBP1, NT5C2, UBP1, ERCC1, MRPL3, UROC1, RNASET2, MON1A, DDX20, LONP1, HMGCR, AARS1, SLC25A32, RIGI, SLC25A20, NADK, SNX7, AAMP, ITGB5, ZFR, ACSM5, ABCB11, AFM, HMGCS2, TOB1, PPP2R1B, SEC16B, MYO5B, AP3D1, ERCC3, IFNGR1, LPIN1, ANXA13, IGFALS, PRKCSH, NECAP2, PPP1R3C, GSPT1, CARNS1, SRFBP1, MKRN1, PAPSS2, BCKDHA, C15orf61, GPRC5C, TXNDC15, STOML2, HEXD, OARD1, DDX23, BSG, AS3MT, TSPAN7, PPP2R5A, SNRNP200, SSRP1, NCLN, SMARCA2, CARS1, CLPTM1, OGA, PANK4, NMD3, TMEM86B, STAB2, ABCC3, CAPRIN1, SDHA, HSD17B7, ESRP2, PI4K2B, IGSF8, GTF3A, DDX56, BIN1, CDC16, XBP1, SPINT2, PROS1, AURKAIP1, UBE3C, SLC26A1, SREBF1, PAPOLA, EVA1A, CETP, VTI1B, DPYD, SORD, PLEKHA1, TMEM9, FNDC3A, MARCHF6, DECR2, AMBP, RPS14, APOA4, ELOF1, PRMT1, CCNY, NARS1, ILKAP, CPPED1, GIT1, SLC35B1, WAC, COQ9, FPGS, STXBP3, ERGIC3, GLDC, DCAF8, PLIN5, OPLAH, DUS1L, TLN1, ACSL5, JAK1, EIF3E, PFDN4, IFNAR1, RYK, CD36, SIRPA, CYP27A1, ING1, EAPP, GLT8D1, NAA35, TMEM259, BIRC2, TMEM109, VAV2, FMO3, GNL2, CCDC127, GPR146, EIF3B, URAD, EIF4A3, BRD9, TIGD2, SERPINB6, NPLOC4, UNG, MAPRE3, APRT, RPA1, RRP36, RPS5, UBL7, CTSD, CHPT1, ZFAND6, SLC3A2, PTP4A1, OGFOD3, DGKZ, OXR1, C1R, SNX13, MAN2C1, CCDC149, ITPR2, KGD4, HINT1, KLC4, C6orf120, ERP29, GAA, CMAS, SGTA, VEZT, SLC17A2, NEK6, APBA3, KPNB1, CTSS, MGRN1, TOX4, SLC67A1, MIA3, LDLR, TUBA4A, POLR1C, ACSS3, NQO2, NAGA, TMPRSS6, PCF11, TJP2, DHTKD1, SND1, SNX9, IARS1, GATM, SEC24A, ATP8B1, OAS2, CZIB, UBE2I, MACROH2A1, NELL2, PEX13, TTYH3, APC, RNF19A, C18orf21, PMVK, HGS, PPP6R2, AGMAT, TRMT10C, ITIH1, TRAP1, DHX58, BLMH, CTSF, KIAA0232, SDF4, LIPA, RALY, NEK4, KIAA0513, ARFGAP3, PDCD6IP, CBS, D2HGDH, SRP72, TP53BP2, MTX2, AP2A2, DDX46, FUCA2, EPB41L4B, FGFRL1, REEP4, QPRT, SPINK8, GALE, GALNT11, MAPK12, PPP1R15B, DLG1, PON2, COBLL1, USP8, GJB1, ACOX2, IVD, CLYBL, FCGRT, RAC1, NUP88, P2RY2, AEN, CMTM8, SOCS2, PLPP3, DYNC1LI1, RHBG, NOP53, TSPAN15, RMDN1, DNAJC7, TRIM14, RBM45, KLF10, DHCR24, ATP6V1C1, MTHFS, MYH9, RFC4, CFD, PON3, MCMBP, A2M, CUL4A, CDC42EP4, ATP6V1B2, NUDT6, CTSA, POLDIP3, HABP2, NAGK, ENPEP, IRF3, DNM1L, LRRC59, BLVRB, NPRL2, EFTUD2, GPI, DDB1, SAMM50, EEPD1, DHFR, MGAT1, GLYATL1, PCOLCE, SMS, ODC1, EEA1, HAX1, TFDP2, CSAD, CUL2, XPA, DDX21, RANBP1, CAPZB, TM7SF2, RBM34, GBA3, SLC22A1, SERPINA3, HPN, ATL2, HAO2, CPT2, ZDHHC5, HGD, CYB5R1, PLXNB2, HDLBP, MRPL18, MKNK2, SH3D19, INPPL1, FBXW8, NR0B2, GORASP1, NAMPT, HIF1AN, ATG4B, RSRP1, R3HDM4, PROC, DDO, TRIM4, SLC27A2, RIC8A, ECHDC2, TCN2, TMEM214, COPA, KYAT3, METTL1, TPR, RPL7L1, FASTKD4, ADHFE1, ABCC6, CPSF1, IFT52, CCT3, TSC22D4, NSMCE3, PFKL, LIMA1, ICMT, PGGHG, SAMD9L, NELFCD, MRPS31, ACOT4, SNU13, TMEM63B, CD74, GLOD4, FAM149A, CDK4, LRRC47, HDHD2, GNB1, PDHA1, OAF, ARHGAP12, ERLIN2, SH3YL1, TRAF2, LYAR, FGG, ITIH3, GGCX, CTSC, MAGIX, ATP13A1, A1BG, SEC13, NDFIP1, MAP2K3, SH3BP5, GAS2, PTBP1, MARS1, LACTB, POLR2G, GOT2, PAM, SPTBN1, CGNL1, COPE, ENPP2, SLC46A3, MTSS1, MOSPD3, DNAJC25, LARS1, EIF4G1, CLCC1, ANKRD46, RBCK1, CHRD, POLR2E, KRCC1, QPCT, UBE3B, PSEN2, GLYCTK, PSMD1, ACTR3B, SLC38A10, RBM18, AGXT, ITPRID2, SERPINA5, MASP1, GPR108, UGDH, SHROOM1, STARD3, KDM3A, SERPINA6, TOLLIP, TIMM13, MAP2K2, MEAF6, GNPDA1, AGGF1, TRAPPC11, AADAC, AKR1D1, FAAH, TKFC, TRIP6, DNPEP, YIF1B, USP25, IKBKG, CTDSP2, ISOC2, SARDH, STXBP2, IL33, PSMD11, NAGPA, COG5, GRTP1, NADK2, ST3GAL2, KIAA2013, GNPAT, MRPS10, ANGPTL8, KLHDC10, DENND5B, F9, RNF123, NID1, COPS6, SPARCL1, H6PD, GSN, BNIP3, PITRM1, TMBIM1, KYNU, ECE1, HFE, MBL2, SLC5A6, QDPR, ALDH9A1, POLR3D, ATP1B1, EMID1, ASMTL, GPAA1, TMEM223, UPP2, KTN1, KXD1, CCDC107, TXNRD1, PEX5, ASNSD1, PGCKA1, ADSS1, GLUL, IGFBP3, NHERF2, ZBTB35, MRPL46, ACAT2, CSTF1, SERPINH1, NUDT16L1, MVD, NPL, PSME3, STX4, ROCK2, ADPGK, CES3, TPH2, CRYL1, TRIM41, PTPRF, SUPT5H, GAK, NUBP2, SSNA1, RTRAF, CARS2, CHMP1A, ACO1, ADGRL2, ECHDC1, ACOT8, IL6ST, NSUN2, KEAP1, PLVAP, ABCB1, LMAN1, UGT1A10, TUSC3, ABHD14B, ABHD17A, MRS2, LAPTM4A, PLTP, RHOT1, ORMDL3, MATR3, SMARCC2, SLC16A1, NAAA, YWHAH, SH3GL1, PTGES2, XPC, AFG3L2, NET1, AGL, C8orf76, IL1RAP, UBXN1, SNX12, RDH14, IMPDH2, R3HDM2, NFATC1, CCZ1, PRPF6, ELP5, COX15, BAIAP2L1, KPTN, IGFBP2, PNPLA2, TM2D3, DHRSX, PAAF1, TRIP12, MORF4L1, NEK9, AHCYL1, CPNE1, TANGO2, TMEM82, ALDH16A1, PICALM, QNG1, MYO1C, CTSZ, IPO11, GPT2, CYP8B1, ANAPC2, CAPZA1, ST3GAL4, SRP19, USP9X, RUSF1, UNC93B1, FBXO22, TMEM126B, MALSU1, LGMN, AKIP1, ZP4, NUCB1, ZNF639, AK2, PRODH, ATP11B, XRN2, SLC22A9, UBE2Q1, ALDH3A2, DYNC1H1, BLTP3B, CPSF3, USP10, HSPA8, UTP18, ENG, POLR2A, TAF1D, CACYBP, DCTN5, SFXN2, TNPO3, GRPEL1, EPN1, EXOC4, TBC1D14, AKR7A2, SCLY, GNAS, VAT1, TAX1BP1, PIGG, CYBC1, TUFM, GOLGA7, XPNPEP1, RHPN2, IGFBP1, ECPAS, HABP4, ERRFI1, RBL2, NUDCD3, SHMT1, RDH5, BAG5, CD55, CLN6, INMT, MAOB, TBC1D9B, SUOX, PAFAH2, FAM114A1, HGFAC, ABCA8, DDX17, HOMER2, TNS2, CCDC106, ENTPD8, EIF4G2, RABEP1, PRPF19, COLEC10, SEC61A1, MTA2, NUDT5, ZNF207, HDAC11, SKIC8, METTL2A, ANO1, FKBP8, MAPKAPK5, SH3BP2, CD14, EIF2S3, NOMO3, NMNAT1, EIF5, HSPE1, ECHDC3, ZHX1, PDCD5, SLC25A47, PLS1, UBAP2L, ZC3H7B, CS, MFSD1, PRXL2B, JMJD6, VTN, EMC2, ALDH8A1, PCIF1, SCP2, SLC39A11, PPP4R2, CA5A, TARDBP, IFRD2, DHDH, STAT3, PRODH2, RNF114, PKN1, TCEA1, PSMD2, AGA, UVSSA, GRK2, NGEF, SPOP, PDXDC1, INO80C, DGAT2, XPOT, SPTAN1, BRAP, IWS1, RAB35, TGM2, LIAS, NPC1, ARFGAP1, APOC2, RALBP1, ATP1B3, HNF4A, ATP2A2, UBE4B, CUX1, F11R, RB1CC1, CWC22, HGSNAT, MOCOS, CD5L, HIF1A, LBP, MASP2, GRN, STARD5, ABTB1, SARNP, LYPLA2, UGT2A2, TPD52, DBNL, C4BPA, NUDT12, ABAT, MRGBP, ATG4A, MRPL39, NR1H3, ITGB4, SLC30A1, COMMD4, GID8, LMBRD2, RNF6, ACAA1, PLG, PDE2A, OSGIN1, GAMT, ETFB, PTPN9, N4BP2L2, PEX11G, MAPK14, USP3, PRKCZ, GARS1, TKT, C1QC, EIF4B, CBX1, C7, NBR1, CMIP, EIF3G, HSPA9, FRMD4B, COQ2, HM13, TMEM37, NUDC, GFUS, MOCS1, GBF1, NGLY1, PRMT7, HEXA, CDC42BPB, RWDD2B, LAMTOR1, TSC2, ILF3, MAX, ACP6, SPAG7, NARF, LSR, KHSRP, GPAM, FILIP1L, GTF2H1, CREB3L3, ZC3H11A, SETD3, C3, EIF4A1, L2HGDH, MAN1B1, NANS, RNF128, AFMID, SACM1L, TANK, PDK2, PXMP2, STIP1, HPCAL1, FTCD, BCO2, SLC35D1, STAB1, LAMC1, EEF2, SLC66A2, CTSV, PARP9, OS9, ETFA, YARS2, KDM1A, NNT, STK17A, GALK1, SLC7A6OS, ABHD3, VKORC1, F10, UTP14A, PLA2G12A, SHTN1, PRDX5, IYD, PSMC4, SQOR, ABCB4, DPP9, PARP16, NDUFB5, ZCRB1, TLE5, ELMO1, UBE2D4, KLHL2, NUP43, UBXN6, SCRN2, PXK, EGFR, AMFR, TM6SF2, DHRS7, CTBP1, STAT2, RIPK1, KIFAP3, CRP, PARP12, SEC23IP, GSTA1, SHARPIN, DYNLT1, AQR, NAP1L4, SEC31A, RILP, PSMC6, PPCDC, OPTN, XRCC5, SCYL1, CSNK2B, MCCC1, QARS1, ATXN2L, NTMT1, PAICS, BRIX1, PTTG1IP, MTDH, EEF1D, SERPING1, FASN, SUGCT, APEH, WDR18, RCOR3, SIDT2, NFS1, ACAD8, CALR, CLPTM1L, NCK1, HSD17B2, TSG101, GTF2F2, PACSIN3, SLCO1B3, TAT, FKBP4, AOX1, REV1, SLC25A13, DMAC2L, COASY, PMPCA, SLC10A1, CES1, PCYOX1, PRDX6, AHCY, C8B, ALG5, PTGR3, RARS1, RAB11B, SMARCA4, NENF, SLC25A30, PLIN3, ACADSB, TAB2, MRPL15, GYS2, GC, DHX9, DDX49, SYNGR2, ITFG1, RNF103, SGPL1, SLC7A2, ESRRA, COPS3, DDX3X, CCDC91, MTCH2, NMT1
Column: pone.0159939.s005.xlsx-differentiating_SNPs_2popul-Ensembl_gene_id_human_homolog
Caption: Sanger sequencing. The primer sets were designed using the NCBI Primer-Blast algorithm (http://www.ncbi.nlm.nih.gov/tools/primer-blast/) (see **S2 Table**)  Polymorphisms.xlsx.An excel file that contains the following worksheets: (i) differentiating_SNPs_2popul: This worksheet contains the 2050 identified polymorphisms that separate the two populations (European vs Anatolian). (ii) 69608_polymorphic_sites: This worksheet contains the 69608 identified polymorphic sites found in 7755 out of 9496 brown hare sequences. (iii) 7755_genes-cds: This worksheet contains the 7755 brown hare sequences and their annotation (based on Blast) for which we found the 69608 polymorphisms. (iv) effect_of_coverage_on_SNP_detec: This worksheet shows the effect of coverage (average number of reads/cds) on the detection of SNPs within a cds. (v) Primers_Sanger_validation: This worksheet contains the primer pairs designed for validating with Sanger sequencing a selected subset of RNA-Seq identified SNPs. (vi) Sanger validation: This worksheet contains the results from the Sanger validation for a selected set of genes.(XLSX)  Click here for additional data file

Genes (1137): STARD5, CUL2, CTDSP2, VAT1, TJP2, ACSM5, KHSRP, PCIF1, ABHD16A, D2HGDH, CLCC1, SMARCC2, RNASET2, INMT, PANK4, TPR, AARS1, C1S, NNT, SMPDL3A, CALR, NAAA, TRIP12, GATD3, TPD52, SEC13, LYPLA2, AMBP, REV1, PPP1R3C, PSMD11, PTTG1IP, ATXN2L, GNL2, KLHL2, ABCB4, MAPKAPK5, WDR18, IL13RA2, APOA4, CCNY, METTL1, DYNC1LI1, BLVRB, COQ9, ABTB1, ACAD8, SERPINA5, ABCC6, PMVK, AFG3L2, PLPBP, TM6SF2, ACADSB, GLT8D1, NUDT5, EIF4A3, BPHL, INPPL1, EIF3G, DDX56, RNF123, TIMM13, FPGS, SUGCT, HMGCR, SH3BP5, PMPCA, PINX1, F7, IGFALS, OXR1, NT5C2, MRPL18, PAFAH2, ACO1, CHMP1A, GIT1, TBC1D14, KIAA0513, PPP4R1, GSTA1, DHCR24, CPSF3, UBA1, NXF1, ICMT, NET1, PLXNB2, MRGBP, NEK6, PXK, PEX13, ADGRL2, MKLN1, SLC25A13, PLTP, NPLOC4, RPA1, EEPD1, XBP1, TIMM10, ERCC3, N4BP2L2, UBE2Q1, URAD, SFXN1, CTSD, SEC16B, ADHFE1, LMAN1, BNIP3, METTL2A, PRMT1, ABCD1, GOLGA7, MASP1, SPARCL1, ABAT, CDC42BPB, REEP4, KYNU, SCLY, NSMCE3, PPIL4, LDLR, HINT1, HAO2, PLPP3, PRODH2, EEF2, SYNGR2, TLE5, FNDC3A, CTSA, NPL, PITRM1, ADSS1, MAPKAPK2, POLDIP3, SLC35B1, HSCB, VPS51, TM7SF2, BRD9, PPP2R2D, RWDD2B, GGCX, ING1, PSMD2, NFS1, MTSS1, TXNDC15, ANXA5, ETFA, PCOLCE, AURKAIP1, SEPHS2, CTNNB1, ANGPTL8, DMAC2L, NDFIP1, SH3D19, RBM18, NAP1L4, TIMM17B, TAX1BP1, HGFAC, AASS, MTCH2, CSAD, CYFIP1, MAOB, ATP2C1, BPNT1, IFNGR1, SULT2A1, COBLL1, SLC25A47, CYP8B1, PCYOX1, TMEM109, YARS2, NELL2, NR0B2, AGGF1, SRP72, MTHFS, QPRT, CDC16, QNG1, XPOT, ISOC2, SHMT2, GAA, LMBRD2, FASTKD4, ABCB11, NOP53, PON3, SLC17A2, GORASP1, IVD, PAPSS2, GLDC, TRAF2, CFAP298, EXOC4, ESRP2, ALDH3A2, GLOD4, NUBP2, RNF128, TUFM, ILKAP, USP9X, SARNP, AS3MT, MGAT1, PLIN3, DNAJC11, LBP, FAAH, PLVAP, ADPGK, GPRC5C, TMEM259, SLC3A2, SLC16A1, CD74, ABCB1, NUDT16L1, SNRNP200, CES1, SLC22A9, LYAR, COPS7A, EMC2, DLG1, SKIC8, CCDC106, ELOA, RBL2, CD5L, C1QC, SETD3, UNC93B1, SPINT2, SPTAN1, ANXA13, FLNB, NUDT22, TAF1D, SAMM50, MKRN1, UGT1A10, HEXD, GPHRB, NTMT1, POLR2G, SACM1L, AP2A2, HABP2, POLR3D, UBXN6, FBXO22, PDK2, SUOX, DCAF8, EIF3E, FKBP15, MASP2, GALE, ECPAS, NSUN2, LIPA, NDUFB5, LRRC2, MKNK2, PICALM, CREB3L3, ANXA4, TNFSF13, SREBF1, DYNLT1, DNPEP, ITPR2, HIP1R, HSD17B7, SNX12, TMEM86B, TGM2, AMFR, ITPRID2, GAMT, NPC1, ATP1B1, ASMTL, EGFR, RDH14, OARD1, SH3GL1, TOB1, USP8, SIDT2, EPHX1, EEA1, CD36, CAPRIN1, GALK1, APOC2, CTSS, IQGAP2, ZFAND6, ADAM9, MRPL46, DIXDC1, ABHD14B, LIAS, COPS6, PFKL, AKR7A2, NCBP1, SLC39A8, SCYL1, ALG5, SNX13, NSDHL, MOCOS, DCTN4, DHRS7, TRIP10, UGDH, TXNRD1, PAM, CCT3, GRIPAP1, TMEM120A, SNU13, RNF103, STOML2, ROCK2, MAPK12, FKBP4, DUS1L, IL33, AOX1, DGKZ, TAB2, DDX20, XPNPEP1, LRRK1, ASPG, FBH1, CRYL1, RFC4, DDX23, RNF114, PTGR3, ELP5, CS, EVA1A, ATP6AP1, BGN, GFUS, PAFAH1B3, WDR45B, C1R, MAPRE3, GPAM, JMJD6, PDXDC1, C4BPA, CMIP, OAS2, FAM114A1, MAN1B1, AGA, CMTM8, UBAP2L, PAAF1, CLYBL, HDLBP, RHOT1, PAICS, DNAJC7, NFATC1, SSRP1, UBE2D4, KLHDC10, FILIP1L, NARF, TKT, HSPE1, MBL2, GLYATL1, SLC12A7, USP19, SQSTM1, YWHAH, ATG4A, BAIAP2L1, CMTM6, STXBP3, PSME3, SEC24A, RARS1, GPR107, PDCD5, QDPR, ACOX2, JUP, PRMT7, AGXT, GDI1, PRKCSH, CARS2, UBL4A, ITCH, UGT2A2, UBR5, SLC46A3, MVD, RCOR3, TRIM41, APEH, GAS2, ECHDC2, NMT1, NUDC, SNX7, DDO, H6PD, APRT, CAPZA1, RBM34, PDHA1, SRFBP1, RAB11B, MAP1LC3B, LONP1, NMD3, ENPP3, BBS2, COPA, PTPRF, NUP43, GNB2, NADK2, SNX9, AMACR, DGAT2, RBM45, EEF1D, SAMD9L, TRAPPC11, TFDP2, KDM3A, COPS3, AGL, AQR, GNPAT, DDB1, MCCC1, PLG, USP25, HSD17B2, C8orf76, RBCK1, ROCK1, TRIM14, TARDBP, RSRP1, MYH9, P2RY2, ZC3H7B, TSNAX, NUP88, HIF1A, COLEC10, UFL1, SERPINA6, ABCF1, LAPTM4A, GPHN, ECHDC1, ABI1, LSR, PLIN5, CBX1, IMPDH2, SCRN2, RTRAF, ITIH3, KIAA0232, SGPL1, PLA2G12A, SLC22A1, TMEM9, NECAP2, COMMD4, ENPP2, PNPLA2, TSPAN7, SERPINH1, ITIH1, ANAPC5, NOMO3, MON1A, PSMD3, AK2, ACOT8, EXOC3, OSTF1, KRCC1, CSTF1, RRP36, SLC66A2, ELOF1, UGT1A3, PCF11, MAPK14, DHTKD1, IYD, MGST1, IRF3, POLR1C, TSPAN15, NFX1, SEC23IP, IGFBP1, PROC, ABCC3, XRN2, NPRL2, NPEPL1, SHMT1, PRPF19, ATL2, MLYCD, CGNL1, FGFRL1, NCK1, PXMP2, HNRNPUL1, CTSF, KLC4, TMBIM1, APC, HPCAL1, SORD, HGSNAT, DENND5B, RALBP1, CARNS1, RPS5, CD55, CACYBP, SQOR, C7, IFNAR1, ESRRA, PRPF6, SLC30A1, DDX49, RIGI, MAGED2, TCN2, CD14, RAC1, OAF, ZCRB1, GPR108, FAXDC2, TKFC, PARP9, ORMDL3, BCO2, SGTA, TARS1, MEAF6, CDC42EP4, SLCO1B3, C6orf120, NR1H3, NUDCD3, FASN, UROC1, MAF1, IWS1, TSC2, B4GALT1, ST3GAL2, ACSS3, SSU72, UPP2, SPOP, GATM, CLNS1A, CCDC127, ABCC5, ANKRD46, GRPEL1, GHITM, MRPL39, GLUL, MTG1, TMEM82, COX15, SERPING1, SHARPIN, KGD4, TMEM126B, SRP19, OGFOD3, NGEF, DHFR, PPP2R5A, NELFCD, NGLY1, COQ7, ARFGAP1, UVSSA, FAM149A, SLC25A15, CETP, HBP1, MRS2, PFDN4, CCDC149, SDHA, ZNF207, FUCA2, GSPT1, GJB1, WAC, KLHDC4, AP3D1, ACOT4, NAMPT, RMDN1, EIF4A1, GC, GPLD1, TBC1D9B, MGRN1, SERPINB6, CTSV, DPYD, KPNB1, AKR1D1, SLC67A1, CCDC90B, RNF6, RANBP1, CUL4A, CLPTM1, FAH, RNF40, VEZT, CRP, UBP1, SLC15A3, COG5, RIC8A, ANAPC2, TNPO3, MAN2C1, HFE, NUDT12, CP, SLC7A2, FMO3, ITFG1, TTYH3, NAGK, KXD1, SEC61A1, MRPL15, DPP9, ATP8B1, PARP12, MAX, POLR2E, HIF1AN, BRAP, TANGO2, QPCT, FGG, MTA2, ERO1A, RPS25, MRPS10, GPI, CYBC1, ACAA1, ITGB5, ELMO1, ATG4B, TUBA4A, EPN1, LPIN1, MFSD1, PSMD1, PRDX6, TRIM4, ATP11B, SERPINA3, CYP3A4, SH3BP2, CSNK2B, KPTN, ZC3H11A, CYP27A1, USP10, SPRYD3, SLC38A10, TMPRSS6, ATP13A1, RDH5, HSPA8, PRDX5, SURF1, INO80C, SLC37A4, CARS1, ACY1, PRKCZ, MRPL3, ENTPD8, SHTN1, IGFBP2, R3HDM4, PHTF1, F11R, HDHD2, TMEM37, NEK4, AAMP, AMZ2, AHCYL1, SLC26A1, MRPL50, PLEKHA1, PEX11G, GSN, XPA, PRPF8, LACTB, HEATR3, SMARCA4, NDUFV1, PSMC6, TAT, AFMID, GYS2, HPN, RHPN2, UBE4B, TRMT10C, LZTR1, GPS1, MATR3, TOX4, KEAP1, TFG, ATP6V1C1, UBE3B, DBNL, SCP2, TTC36, DHDH, OPTN, FKBP8, STAB2, OSBP, TLN1, SOCS2, COPG2, PLS1, DDI2, GAK, DDX21, C15orf61, RNF19A, PTP4A1, CUX1, MAP2K2, TM2D3, APBA3, TIGD2, DDX3X, PEX19, CLPTM1L, NUCB1, CWC22, ANO1, EFTUD2, CPNE1, TMEM214, PRODH, HAX1, PKN1, GNL1, XPC, KYAT3, UBXN1, NANS, STAT3, ENG, PGM3, PSMG1, HSD17B4, STXBP2, CES3, EIF4B, ADAR, TMEM223, SDF4, ST3GAL4, ACSL5, CHN2, DHX58, NCLN, SLC39A11, MIA3, AADAC, BSG, DCTN5, EAPP, MIER1, BLTP3B, SIRPA, GRN, UBE3C, ARHGAP12, PPP2R1B, VAV2, TPH2, LAMTOR1, PDE2A, ZHX1, F10, PGCKA1, ERGIC3, NRP1, YIF1B, FCGRT, SMS, UTP14A, LTV1, ITGB4, ABCA8, HGD, SPAG7, ACP6, DYNC1H1, NBR1, TRAP1, DDX46, ETFB, EIF2S3, COQ2, KDM1A, AFM, TANK, NID1, GTF2H1, ATP6V1B2, CZIB, DELE1, CTSC, ANXA3, C5orf15, TRAF6, GPR146, KTN1, SEC14L4, C8B, SH2D4A, AGPAT2, MYO1C, LARS1, SPINK8, STARD3, CPPED1, MRPS31, BST2, IL6ST, ATPAF2, BRIX1, PBDC1, SCAMP2, MORF4L1, GNAS, BCKDHA, SARDH, PACSIN3, ERCC1, EIF4G2, PGGHG, PI4K2B, LGMN, MACROH2A1, PPP1R15B, PMPCB, EIF5, GNB1, RYK, RAB35, TP53BP2, ZFR, CTBP1, PARP16, IARS1, OSGIN1, HSPA9, RAB28, HM13, NENF, RIPK1, PTGES2, PPP6R1, MTX2, CEBPZ, TTYH2, SLC25A1, ECHDC3, STAB1, CBS, STX4, COPE, MCMBP, AKIP1, ODC1, SEBOX, SLC25A20, HNF4A, GRK2, PRXL2B, CHRD, PTBP1, POFUT2, EPB41L4B, FRMD4B, USP16, LAMC1, IL1RAP, STUB1, FURIN, TSC22D4, CPSF1, IFRD2, ALDH16A1, SLC27A2, RALY, HABP4, ABCA6, ABHD3, GOT2, RILP, R3HDM2, SUPT5H, LRRC59, FTCD, NADK, IPO11, SEC31A, CLN6, NEK9, NAGPA, AHCY, AEN, CCZ1, MTDH, MOCS1, CPT2, OGA, C18orf21, NAA10, SSR1, DHX9, GID8, SND1, LIMA1, RPS14, TNS2, TOLLIP, STK17A, A2M, JAK1, PBXIP1, CDK4, CAPZB, ACAT2, ZP4, ENPEP, PPP4R2, IDH3G, ZBTB35, C3, PSMC4, STAT2, SLC35D1, UBL7, GNPDA1, SH3YL1, GALNT11, CMAS, HJV, PEX5, HDAC11, PPP6R2, OS9, ALDH9A1, UTP18, LRRC47, SFXN2, KIFAP3, PDCD6IP, GRTP1, UNG, GBF1, ERLIN2, HOMER2, CTSZ, GTF2F1, NDUFS7, ILF3, F9, DECR2, IGFBP3, ALDH8A1, SMARCA2, TUSC3, FBXW8, PROS1, BLMH, BIN1, SHROOM1, A1BG, ZDHHC5, WDR74, EMID1, GPT2, TMEM192, TCEA1, PIGG, WARS1, COASY, SLC25A30, RUSF1, ZNF639, ACAD11, USP3, NQO2, IFT52, POLR2A, VKORC1, RABEP1, KIAA2013, ERP29, SLC10A1, MALSU1, MAGT1, ACOX3, PTPN9, IGSF8, CA5A, NUDT6, RPA2, ERRFI1, MYO5B, ASNSD1, SLC25A32, DHRSX, KLF10, TRIP6, PON2, GLYCTK, MST1, UBE2I, MDM2, SLC7A6OS, GBA3, TMEM63B, TSG101, SSNA1, CFD, HMGCS2, HEXA, RB1CC1, EIF3B, AGMAT, PSEN2, DDX17, EIF4G1, ARFGAP3, ATP2A2, ABHD17A, MAP2K3, L2HGDH, NMNAT1, ACTR3B, BAG5, ECE1, GTF2F2, CCDC91, PYROXD1, RPL7L1, NARS1, XRCC5, SLC5A6, HGS, DNAJC25, CYB5R1, ANG, OPLAH, NAA35, CCDC107, DNM1L, RHBG, PPCDC, GPAA1, VTI1B, GTF3A, NAGA, NHERF2, MOSPD3, PAPOLA, BIRC2, CHPT1, ATP1B3, CIB2, STIP1, SPTBN1, STK24
Column: pone.0159939.s005.xlsx-differentiating_SNPs_2popul-HUGO_Symbol_of_human_homolog

Genes (25): SDHD, FARS2, SARS2, LARS1, ATP5MC1, LARS2, NDUFS2, NDUFAF7, DARS2, COX5B, NDUFV2, ATP5PD, NDUFAF1, OXA1L, TFAM, RARS1, ETFA, UQCRC2, SCO1, EPRS1, ATP5PB, NDUFB5, ATP5MF, NDUFB6, COXFA4
Column: pone.0159939.s005.xlsx-Primers_Sanger_validation-Gene_name

Genes (24): RARS1, NDUFAF7, NDUFV2, ETFA, SCO1, OXA1L, TFAM, UQCRC2, ATP5MC1, NDUFB5, DARS2, NDUFS2, EPRS1, COXFA4, ATP5MF, SDHD, ATP5PD, COX5B, FARS2, NDUFAF1, LARS1, SARS2, NDUFB6, LARS2
Column: pone.0159939.s005.xlsx-Sanger_validation-RNA-Seq_identified_SNPs_that_were_further_validated_by_Sanger_Sequencing_in_other_individuals_of_the_two_clades

Paper: PMC4961287
